Paper: PMC13500973
Gene lists read by software from the paper's tables and supplementary files (Rummagene). Names were converted to human gene symbols, whatever the organism studied; row order is not kept.

Column: sj-xlsx-1-ntr-10.1177_2689288X261462083.xlsx-Supplemental_Table_5-Unnamed_8
Genes (2013): CPSF6 GMFB SMARCC1 FOXK1 KLF15 IMPA2 TTC14 SSBP2 MTBP ACTN1 CYTH1 FAM193A HLA-DPB1 EYA3 ZMIZ1 HTT TRIM66 USP31 PUDP GOLGA1 ZIK1 SEMA4C MTSS2 DKC1 ILK SIPA1L2 RGS12 TIAL1 CPED1 TMEM40 GPAT4 AK4 TM6SF1 CSGALNACT1 MYO15B MIOS CALM3 TLCD2 GPR31 NRGN TMX2 NOL4L SEMA5A DPY30 DMD KRT72 CES2 MYOCD SLC35E1 P3H2 SERPIND1 SLC26A1 SHISA4 ODR4 AASDH NAMPT CLDN3 TLE2 LRP10 DRC8 NKIRAS1 ARID3A GLMP RSAD2 TMEM63B DLG2 PDP2 SEC16A ZNF655 ZBTB7B RIC8A JAK3 CD59 INPP4B KIFC3 INTS8 POMT1 GBP3 ZFAND6 EIF1AD ST18 GANAB ST8SIA3 TM9SF1 TAF4 SPON2 ARFGAP1 GEMIN2 RARA SMPD1 LCOR LIG1 GSK3A FRMD4B MMP17 MECR SLC22A23 RUBCN FTSJ3 HELZ2 ZNF37A BCR MICAL3 TNXB TMEM131L ITGA5 CLK3 MORF4L2 IPO13 TMEM248 ANXA3 GFER CSK NT5C3A FEZ1 LIPE SMARCB1 GALC RPL22 SLC68A1 TAF1C CNKSR2 ACTB PUSL1 PKM BRD3 KCNAB3 NAT10 OLFM4 EMC3 R3HDM1 UBE2V1 RPL27 KCNC3 DIO1 ZBTB20 PIAS2 PTPN23 CLYBL PPP2R5E TMEM116 GOLGA2 NDRG2 IST1 RXRB DAP PPP1R7 MRPS22 AGPAT1 HBB SPATS2L ACSL1 MLNR BZW1 SIRT3 PTPN7 BRICD5 PPP1R37 SIL1 AGBL4 KLHL32 CTTN ERBIN RALGDS ARHGEF10L JUP PSPH SORBS3 SLC25A32 DNAL4 QTMAN SLC67A1 ZNF668 FPGT NR3C1 PRR7 APC TMEM44 ZGPAT DRP2 SLC4A5 INTS11 GOLGA6L2 LGALS9 TCAF1 ARHGEF10 RPS11 ITGAE TMEM232 SPTA1 MEIS2 HNRNPF EML2 NAPRT RFNG HBA1 PNPLA6 CAPN5 SLITRK5 ABCB8 ATP7A CLTA TRIM28 PI4KA HGS DNM2 MTHFR USP15 YAF2 TRPV6 CHEK2 CNOT4 CD3E ALKBH6 ARF3 POC1B MTSS1 ADHFE1 ZNF559 ZNF266 POLK SHISA6 IL12RB1 NUP107 WFDC5 PPP2R2B CHCHD5 ADGRL1 MYOF M1AP PCBP2 MAST2 SOX12 ZNF300 AGPAT5 NCALD SLC12A7 AP4B1 PRB1 PCSK9 POT1 NRN1 CLASP1 BCL11A RPS2 UQCRB RSPH10B2 GPR20 ANXA5 PMEPA1 HNRNPH3 ARHGEF39 NLGN3 FAM221A WIZ MAP2K3 WDPCP TMEM132B ARHGDIA NFKBIA ZNF619 CRIP2 SEPTIN6 NFIX MRAS UQCC2 CDC42SE1 FAU VWCE SRRM1 SLC36A2 ADNP2 GLB1L2 XXYLT1 TSPAN17 EIF4E MLXIP GOLGA8G GFUS IFT122 RSPO4 TNS3 POP1 ZNF160 MCM9 TLK1 AIF1L TRAPPC13 CTC1 GLI4 MUC5B CIAPIN1 CCM2 ITFG2 PLCB2 NLK YY1AP1 TRAF2 MLH1 GNPTAB SMG1 EXD2 USP39 TRPM2 MXD3 ATF2 RFX2 ETV1 TUBGCP4 TDP1 SCAPER NUMBL SYDE1 MOK C22orf42 SELENON GLT8D1 OPN3 TNFSF12 ZC4H2 CLIC3 MRC2 ZFPM1 ZNF317 PDE10A HNRNPUL1 NOX5 CAMSAP1 CYGB FRG1 DRC3 NAV3 DEFA3 HMBOX1 CLASRP ADAP2 MMP24OS ADGRG1 NOS2 SMYD2 TMEM120A CENPK AGBL2 ERP27 OSBPL5 LETM2 VEZT TMEM143 FTH1 MAPKAPK5 C6orf136 ERI3 FNBP4 GZMH LMOD2 PES1 ZNF575 ENAH SIDT2 SLC38A11 NRXN3 NAGK RBM3 NBPF12 UBR4 CPO PSMA3 RREB1 GTSF1 CDK3 POU3F3 BCL2L2 EDC3 CORO7 UBALD1 RSPH1 HDAC10 TSPAN18 IL6R SLC2A11 RASGRP3 RNF14 TAB3 UQCC5 MXRA7 SNAPC2 EPB41 DERL3 RPAP1 RALBP1 CMKLR1 HSPA4 TG GLS2 INTU TUFT1 YTHDF3 DRC4 MOCS2 RAB43 CD6 LZTS1 LY75 UAP1L1 DARS1 TUBE1 PRMT2IP SLU7 RGL3 CIMAP1B ABTB2 TMEM106C TAC4 NFASC GIGYF2 RAP1GAP SLC49A3 KCNG1 SUSD4 PBX2 HBD BTN2A2 MAD1L1 CDKN2C PLSCR2 PLD1 NSD2 DERL2 MFAP4 P4HTM CES4A ZNF696 EPB41L5 ABCA6 BRD7 AP1G2 BMERB1 ICE2 STX4 LAIR2 ONECUT2 TRIOBP PCBP4 VIM MRPL52 TRIM14 ADAMTS7 CHD3 TRIO PRR11 HLA-B PFKFB3 SNPH ZDHHC22 DDX49 MINK1 SWI5 CAND2 COX4I1 SLC14A1 CHN2 ESPN AQP3 SYN3 PAIP2 NLRX1 APTX COL6A2 HHIPL2 PKP2 ZNF177 MIB2 GRIN2D PAN2 C16orf96 TMEM209 STRN4 NMUR2 DMXL2 DCAF11 GPR45 C21orf58 C12orf43 GSTCD IGDCC4 NR2E1 CORO1A SLC25A17 RPS13 NEK11 OSBPL7 ACO2 WDR6 BRD2 SHKBP1 TATDN1 ZNF205 HSPB1 FBRSL1 TBC1D15 NEK1 NFE2L1 ST7L MAP1A WDR83 MCRS1 MBD1 RELL2 MYADM CNOT6 PCBD1 ZNF707 PPP1R1C AKAP9 DDHD2 ECM2 FTSJ1 SCLT1 SDF2 PPM1E C8orf33 MICA CKMT2 RNF31 FBXO21 PTPN13 ZNF671 DNHD1 RER1 MED12 TGFBI DTX3 MAP4 CCDC141 NTRK3 HCLS1 TTC5 CSRP2 ZMYND11 TMEM177 INF2 SRRM2 WDR46 RAPGEFL1 FIGNL1 ZFAND5 SUMO3 POM121 SH2D3C KTN1 ATP13A4 RPTOR SPAG7 GABBR1 FBXO10 TMEM80 CSNK2B TRAF1 CORO1C SMAD2 ACKR3 GAL3ST1 BTN3A2 ADGRA3 MS4A4A MACROD1 RIT1 AKR1B1 IL27 CYP4F12 TRAP1 AKAP8L ATP6V1D TTLL3 NPW ARL13B KARS1 DUSP3 UBE2D3 RNFT2 PRSS33 PDE4DIP RBBP4 TMEM259 GINS1 NUBPL ACTR6 MUC5AC ETV7 TLE1 PLEKHG3 TSEN54 RSRP1 CIRBP TRPM1 IRF4 ATP11C LIMD1 C12orf42 RHOT1 GPSM3 DAG1 CRYZL1 GTF2H2C_2 ST6GALNAC2 RNF146 ZNF688 GTF3C5 CFAP52 PSMD4 OCIAD1 TBL1X AP4M1 SLC3A1 SLC38A10 GIMAP5 SERF2 PTPRN2 CYFIP1 TGFB3 ATF7IP2 FAM186B HTR7 RAD23A CDC14B MARK4 CP RNF44 DNMT1 RERE IAH1 COMMD2 MST1 PRKCH EEF1D PTP4A2 MRPL37 EVL TMEM234 DGKZ DHRS7B GEMIN5 KMT2E ARHGEF18 CNOT7 COMT FAM153A CFL1 NISCH DDX5 HECTD3 GRIN2B NCOR2 BRCA1 PRRG3 TMSB4X SPATA46 RBM23 NFATC2 ERI1 IFI27 YARS2 DDX55 HERC2 FAM228A VAV2 ADGRV1 TINF2 MTMR2 NUDT4B EXOC4 CMPK2 FGD6 INPPL1 DPP3 USP37 IGFLR1 SLITRK3 RNASEH2A NTHL1 MTERF2 DGKB CD163 DTX2 TRIM5 OSBPL10 ZNF562 SEPTIN1 ARHGAP17 TTC21A RELB GPAA1 TRIM6 MSN HLA-DMB EXOSC10 LGALS3 AIFM3 SCRN2 ARNT SLC13A4 LPP PBRM1 PGPEP1 CDCA7 EEIG1 HLA-DQA1 UNC45A SLC39A8 DOK2 EXOC3L4 CYB5A XAF1 RARG WBP2 ZNF384 HARS2 PRPF31 PHF19 MEOX2 SLC5A12 SLC25A6 U2AF2 CALHM2 CLIC2 SUFU RANBP3 CORO1B DCAF4 SLC71A1 SLC2A8 RGS14 SLC39A13 SKIDA1 ZNF3 RABL2B ABAT RNF182 MUC4 CMIP KIAA0930 TACC1 TMEM250 MAP1S FCGR2C C5orf46 ZNF573 TEDC1 ARRB1 CNTNAP3B POU2F2 IGLON5 ZNHIT3 ANKFY1 KDELR1 ADIPOR1 STARD4 DTNB ESRRB SLC9C1 ZNF442 CDHR3 ARMC8 CD151 MEX3D CHCHD6 TANC1 BACE1 TMBIM1 TLR7 XIAP ZSCAN30 LST1 PINX1 VPS52 ARHGEF2 GPI DAAM2 SLC25A39 STARD3 PDIA5 RGS3 LIPC MRPL55 VRK1 ATP2C2 L3HYPDH UBFD1 RUNDC3B IMPACT IGFL4 TYROBP AOPEP TFAP2B SMPD4 CAPG RALA SUMF1 MTMR8 RAI1 IRF8 ZNF701 LPCAT1 SPATA6L RAB37 NADSYN1 SMAD3 ELAC2 WWC2 TRIM10 ELMOD3 DPPA4 SLC25A36 ZCCHC17 KALRN POLD2 GABRA2 DTD2 HDC MRTFA ABCA13 ZFAND1 PNKD AGAP3 CD79A ITGB7 HBEGF DGKA HSBP1 FECH SLC33A1 HSPA12A KPNB1 CLIP3 NPRL3 TMEM216 AJM1 AKT2 PKHD1L1 CFAP298 VPS35L MT2A C19orf25 C1QBP NPC1 SLC43A2 NCKIPSD RGS4 CSF3R PCLO PRR14 PDGFC CROCC MED24 ACOT1 ABI1 ZP3 CDK9 MAEA IQCN HLA-DQB1 FNTB HDX PHKA1 IP6K2 NDUFA12 NUCB1 PCMTD2 HM13 CLCN6 PFDN6 GLG1 FAM110A SGSM3 PRR13 DHDDS ENTPD6 EP400 C2CD5 ZDHHC1 ANP32E DBF4B TBX1 MTO1 ZFAND4 TPI1 P4HB NADK NCKAP5L PLXNB2 PAM PLCXD3 P3H1 PNPT1 MBD6 ZNF771 RBM39 TCF21 NIPA1 ARR3 CFAP157 GPRASP3 YJU2 HMG20B TAPBPL WNK1 TNS1 TVP23B EIF2AK1 GAPT FAM107B SMYD5 OAZ1 FOXK2 ADGRF3 CRAMP1 AGK ZNRF1 ATG9A GAL3ST4 FKTN TRPM4 COQ8B TTN LILRB4 TNFRSF14 LGALS4 PPEF1 SPAG8 DYNLT2B GYPA IDUA KLC2 PCED1A DDIAS AZI2 ANTXR1 AHDC1 TECR TCF7 ABR DLGAP3 ZFYVE28 TASOR POLR2M NOP58 ST3GAL1 SEPTIN9 SACK1E VRK3 NPTX1 PGGHG VAMP7 CYP2D6 CDK10 CAPN3 PIRT LRP8 JMJD7-PLA2G4B EPN2 TOR2A PPP6R1 USP14 DNAJC7 CLTB GTPBP3 DDX10 BUD23 SARS2 MYO18A ATG3 DDX41 ARFGAP2 HOXB13 NDP TMEM258 TRIM13 HOXB2 CD300LF MAP3K11 DYRK4 PIGX SERPING1 FZR1 XPO1 RHOT2 ZNF248 AGAP1 IRF5 SLC2A14 EIF2B4 C1QTNF1 NUP214 NUP98 MAN2C1 EEF1AKMT2 NDUFS2 CLCN4 APBB3 CHI3L2 SRR PIGG GFRAL POLE ARHGAP21 TMEM165 OSBPL3 SUPT20H COPZ1 HAS3 RGS9 POLR2D API5 TBC1D3G TMC6 NAA10 RPL17-C18orf32 FXYD5 ANKMY2 NT5C TFDP2 ZNF23 CXXC5 SGIP1 MAZ ASRGL1 TPGS2 TXNDC17 CTSB CTLA4 AK9 CSF1 LSM2 SIGLEC6 BBS2 PIP4K2B VWA5A SYNRG GAD2 ZNF302 TMEM14B VAMP4 RBM19 LMBR1L NFATC2IP AGPAT2 FAM219A CSRNP2 AIMP2 MUC19 SETD4 ZNF227 FLVCR1 TRIM8 PPDPF RASGRP1 CTSG FAH RNF10 HMGN1 FAM169A SLC15A1 ULK4 TMEM187 SYCP3 CCR9 HNRNPK RPAIN IDH3A CCDC102A SPOCD1 NKIRAS2 HLA-A UFD1 ZAN JADE2 SLC30A6 GZF1 UBE2B CAPNS1 ATPAF2 TBCD TYW3 NARF FBXO3 HPS5 TUBB2B CCDC179 ZFTRAF1 HOXC8 PHF20 RPS4X NHEJ1 CFAP100 DENND3 ARHGAP27 NAA40 RHOA NF2 USP36 BCAS3 RNF217 CDK14 FN3K FOCAD POMT2 ETFDH DSCAML1 BLVRB RPRD1B BLOC1S6 ANLN SSH2 ARRB2 RNF220 ZFYVE21 NPIPA7 GUK1 GSG1L CFAP58 CTSH ERGIC2 ATG9B ZW10 MTA1 RAB11B TP53BP2 PRMT1 ZNF432 LAMB1 SLC25A14 UQCRQ SLC38A9 INCENP ZNF615 STAG3 STK3 KRTAP3-1 IFT52 ARPC4 NKAIN2 PSME1 PARP1 CLEC18A TJP3 WDR70 GTPBP2 DMRTC1 PABPC1 ZBTB38 RCN2 KANK1 BICD1 RANBP10 THOC2 PRB2 ADAM15 PSMC1 PTMS RACGAP1 CD247 FBXO41 TMCC2 ZNF549 SF3A2 TBXAS1 CANX TAP2 VPS33B PLA2G4C MAP7D1 SBF1 TADA3 LBH FAM13A MKRN1 GPX4 NKD1 INTS12 AP3S2 PIH1D1 THOP1 TVP23C PMEL TMEM184B TOMM40L IFT172 EPB41L2 TSHZ1 ERMARD SHISAL1 OGFOD3 HCFC1R1 TMEM67 CIZ1 POM121C CASP8 HNRNPC PABIR2 SPIDR KMT2A CEP95 CRMP1 DNAJB6 PSEN1 WARS1 PCSK1N WWOX EIF4G1 CARHSP1 ARID1B NOL6 RHBG ZNF846 DVL2 CTNNBIP1 STIP1 SLC66A1 CREB5 OLIG2 NMD3 MMEL1 FCGR1A RSPH10B DGKG IL4R CFAP44 CYB5R3 SAP30 FBXO38 SIN3A MIDEAS TSC2 ACOX1 ITGB2 CLSTN3 COG1 FSTL3 GAP43 CCNL1 TBC1D17 LLGL2 TNKS TAMM41 PFKL EVI5L CDYL2 PDX1 HSPA1B VEPH1 SZRD1 DNMT3A RCAN1 ANAPC1 KDM5C HSD17B10 CDH17 CNTNAP2 BEND7 DENND10 NUP88 TDRD6 PARP16 PRPF39 SLC47A2 GLIS3 ZSWIM8 TULP3 RPL26 GLDC TPST1 C1orf159 KRTCAP2 CANT1 NCF1 TBC1D2 PPP1R18 TMEM201 CD81 HEXD CDC123 ZNF580 SGK1 CYBC1 OXNAD1 TESMIN HOPX GCNT3 SEMA6C GORASP2 SCAMP5 SF3B2 RNF213 NEK7 HOMER2 ANTXRL CHCHD10 STPG3 CCT6B LCLAT1 METTL26 SARNP HOXC6 CASTOR2 MMP28 CARS2 IGSF9B CD37 NLGN4Y PHLDB1 PPP4C ZNF362 KCNE3 HLA-DRB1 CLMP LRRC4C GTF3C3 LZTR1 AKT1 CCDC200 NCAPD2 LTBP4 ENY2 SGK3 KCMF1 HNRNPLL CNNM1 ARMC6 DMAP1 FAS TCF19 PRKCZ MYO7B GRAPL GCDH MRPL23 SMAD1 MTHFD1L ZYX LRFN3 CHD9 LMF1 SIRPD CTNND1 ARID4B CD177 M6PR TET3 ADORA2A SECTM1 GET4 IFNGR1 ASNSD1 TMEM39A ZNF407 LDHA WHR1 VPS39 TSC22D2 TNNT3 MNT NMT2 OLIG1 NREP FAM86B1 PTK2B VAX1 B2M PDE1B KCNA1 RANBP17 PCDHGA11 SLC39A9 CSNK2A2 NFATC1 HAT1 MDH1 PLK2 WDR43 LGR4 PHF3 EIF1 DCXR ZNF649 ADCY4 PKD1 HPGDS TUSC2 KLHDC4 F11R DEAF1 MIEF2 PRKCE MFSD11 GRK6 EEA1 THOC5 COA8 UTP20 ATXN7L1 FHL3 UST MKNK2 WDR31 VMA12 ARL13A TMEM87B CRTC3 RPE GNAS NFIC CRIP3 ATXN2L ATP6V0C THUMPD2 BAIAP3 SNORC E2F6 CSMD1 PKP4 KDM5A HES2 SIRT2 RASGRP4 TTYH3 PIP4K2A SUMF2 SLC35D4 TMEM101 TAS2R14 CLPP WIPF2 RABGGTA MUC6 SIGLEC15 POFUT2 MRPS35 ABTB1 DEFA4 PRDM10 PPME1 PHC3 MLST8 ESR2 SUPT5H TTYH1 KSR2 GATAD2A RAB34 STUB1 ADAMTS10 TBC1D5 PLA2G6 TRIM3 SS18L2 HROB GTF2H1 ZNF263 RFK ASB2 BEND5 DHX16 ZNF736 RPS20 SSBP4 L3MBTL1 RASGEF1B RBMX2 EDA TMEM138 DROSHA SSC5D UBAP2L KCNAB2 SUMO1 MROH7 ALG3 CBFA2T3 PPP1R1A ANAPC11 EIPR1 USP26 HERC1 HLA-DMA CLDN22 C10orf71 HAUS7 FER USP33 SLC12A5 KIAA0232 CLEC1A COPE RPS18 DFFA CNIH1 SH2B2 ACSF3 PTGDS BIN1 FUZ CLCN5 SCT BLNK TMEM50B LILRB2 MCTP1 YPEL3 CPEB1 CD300A LY6E IL7R SPHK1 PIP5K1C MYL6 ITIH4 ASCC2 BIRC3 TBCB PFKP AP2M1 DAXX CKS1B ATM PCNX3 CACNA2D4 DAZAP2 NAALAD2 KIF19 ZNF415 ATXN3 EEF2 LYPLA1 ACTR10 DNAJC27 IK ERAL1 LAMC3 RSL1D1 USF2 PPP1R13B MECOM ENOSF1 TFRC TBCA CDK7 IFT46 ARHGEF7 HDAC8 PRCP HKDC1 HERC4 HSD11B2 PQBP1 EOLA1 BOP1 PITRM1 TXNRD1 KRTAP4-16 PBX3 SNX15 GYS1 CYFIP2 CASP1 RASL11B TKFC ACTG1 ALG13 ABCB4 POLH FLT3LG TCP11L1 FLOT1 TUBB PSD ZNF430 SMOC1 CTDP1 HDAC7 CCDC142 GATB CC2D1B SHROOM1 AFAP1 MYO15A CENPT ADGRE1 NCBP1 UNC119 SUB1 USP17L11 MOB4 ABHD12 LDLRAD2 HLA-C HSD17B11 NDC1 DNAI2 TIMM50 ECHDC1 BTBD3 CPVL C1QTNF3 ELK3 TMEM123 EZH1 MYL12A TNFSF13 CCDC183 CRTAC1 EVA1C RBM4 STK11IP SCN4A RIC8B MRPL3 CAST SYVN1 SPHK2 HSPA12B RUNX1 UBXN6 HYDIN FAM9A CLCN7 PDK1 CAMKK2 TRIQK QPRT CERS5 SELENOI MYOM2 KLRC2 HLA-DRA TMEM121B GRIK3 NPIPB4 NFYB PPP2R2A MARF1 AKAP1 GMFG PRRC2A ZNF385A KRT15 TMEM158 SIGLEC14 SYPL1 PSMF1 MUC3A DNAJB1 CHRNG NINL CCDC90B SDCCAG8 NCDN TOLLIP PLA2G2F ATXN7L2 B4GALT7 TMPRSS3 PARPBP IKZF4 ZNF625 EEF1A1 ZMYND15 MGA NLRP10 HSF1 CTDNEP1 B4GALT4 TRIM33 JAZF1 NR4A1 EXTL3 PALLD TREM2 HIVEP3 CC2D1A SLC38A7 GNLY TBXA2R IKZF1 OST4 COX7A1 MPP1 MUC2 IL32 PI4KB COL11A2 SCN1B PACS1 GLCCI1 PCSK5 MGRN1 RFC2 PTPN22 EDC4 CAMK2G PPA1 CHRNB4 UCP2 VTN NCAPG2 CALM1 NSMCE1 ARL8B OSBPL1A NFYC PXYLP1 SCRIB CIC GPX3 MBOAT7 IRGM ZC3H7A LDLRAP1 ABCD1 SERGEF TMEM169 ELOC CXCR3 LTBP3 PILRB SART1 REXO2 POU4F1 SRGAP2B ZNF706 CD7 LAMC1 SPMIP11 HBA2 NCBP2 RNH1 AQP6 PRSS36 STK36 CLIP4 GAB4 BACH2 ZNF683 SH3BP1 UROD DEFA1 ZNF418 PPARA CASTOR1 CD74 GPN3 EVI5 PNOC GRINA CSDE1 PTPRC CDC25B NR4A3 CDIP1 NRXN1 RHNO1 ZNF408 ATP1A4 TRAF7 SEC22A HLA-F DLGAP4 TRAPPC2L RPS14 LRRC23 ZFR CHRDL1 SMC4 HS3ST1 NME3 PABPC4 ZBTB35 AGER DYSF IGFN1 ATF7IP DMAC1 BAG4 COPS8 METTL16 CRISP3 BCL2L11 KDM6A DCAF1 FSCN2 CTR9 GLYATL1 ENPP2 RABGGTB VEGFB DDX39B PHEX SSX3 TROAP GNPAT KNDC1 CCDC163 L3MBTL3 SPATA13 LDLRAD4 FAM117A FAM241B SASH1 SAMD15 SOX9 LIFR ZNF208 NCOR1 TALDO1 FILIP1L ZNF473 PBX1 SLC6A13 CCZ1B DPP4 CABLES1 SH2D2A ALG9 ZNF547 TADA2A EFCAB11 CDK2AP2 FOLR3 NT5M BAG6 TRAF3IP3 IL31RA MOB1A ZNF783 SIGIRR REPS1 PSMC6 LGALS3BP OGT UBE2J2 TMEM182 NEUROD2 GOLGA6L4 MAP2K2 EIF4G3 KLRC3 TBC1D9B PIK3C3 LPAR2 MUC16 SNED1 MIA RALGPS1 CHD7 YIF1B SKIC8 CDCA7L AKR1E2 LSAMP CLCN2 HGF CEACAM1 ZDHHC12 RFX7 SUGP1 ZCCHC14 ADCYAP1R1 RNF4 MDC1 FBXW7 COL26A1 FLNA IFI44 RAP1B ADCK1 TSC22D4 FGD2 RNF145 MGST1 SEC61A2 ZSCAN32 SSB RPL13 SMC1A NATD1 CEP76 MITF ASB16 VSIG10 CDH8 GALT GRIN2A CTSL ZNF691 PTPA UBL4A ONECUT1 JUND CEP192 NME1-NME2 PDZK1IP1 APC2 ALKBH5 LCK SCAMP4 SLC25A12 AMZ2 MYDGF TFEB CERK NOPCHAP1 PEG3 PCYT1A EFTUD2 ENO2 EIF2A FAR2 ABCA2 TELO2 ANKRD30BL URI1 SLC25A2 TVP23C-CDRT4 MTAP SMARCE1 CHIT1 IKBKB HBG2 TNFAIP8 BNC2 XPO5 PLEKHB1 VCAN IL18BP HYCC2 SMIM7 ABCC5 PIN4 FAM3D CAPN2 JCHAIN PLSCR4 AHSP ZIC1 SORCS2 ZBTB17 METAP1D VASP PLA2G2C SH3GL1 CHST10 SNX17 B4GALT3 SRP68 WRAP73 VWA3B SUPT6H GOLM2 GOT2 ABHD12B NRM FLNB FUS TMEM237 PPIG GYPB USP30 TP53I11 MAP3K7CL ILF3 CLU FAM193B KLHL7 UBXN8 AMDHD2 MRPL10 GGA1 PNPLA2 USP11 SREBF1 GSDMB TIMM10B PRDX1 ARL6IP4 RCN1 GSE1 BCAR3 SLC11A2 MTCL1 RGMA UVRAG HEATR9 CDC27 PFKM LRRC14 DAB1 PCGF3 CTNNB1 REV3L ABCA7 BAZ2A LHPP MLC1 SMARCD1 HOOK3 IQGAP2 GAB1 TMEM147 FARP1 SLX1A PEX14 ALDH3B1 STARD10 POLR2J3

Column: sj-xlsx-1-ntr-10.1177_2689288X261462083.xlsx-Supplemental_Table_6-Unnamed_10
Genes (40): TCTA POP1 PHF3 UQCRQ ARMC8 ZBTB37 NDUFA2 PRPF40B TMEM234 FEN1 SEMA6C MBD6 ZNF48 FADS2 HMGCR ZNF174 AKT2 NEK7 CCDC142 CBFA2T3 IK IQGAP2 MCRS1 RHOA NATD1 HSPB1 CNOT7 CHCHD6 PITRM1 ITGAE MRPL53 ZFAND4 HDAC7 GDF9 SETD5 ZSCAN32 EIF3I VPS37A BCAR3 TNS1
